Paper: PMC3510095
Gene lists read by software from the paper's tables and supplementary files (Rummagene). Names were converted to human gene symbols, whatever the organism studied; row order is not kept.

Column: pntd.0001887.s004.docx-0-CYTOKINE
Caption: dengue patient sera with healthy plasma is shown in supplementary data (Figure S1 and **Table S1**)  Serum cytokine levels at various stages of dengue disease in DF and DHF patients. (DOCX)  Click here for additional data file
Genes (12): IL10, CCL5, IL9, IL17A, IL4, IL1RN, IL13, IL7, IL5, VEGFA, CCL2, IL6

Column: pntd.0001887.s005.docx-0-CYTOKINE
Caption: infection, while IL-4, IL-9, IL-10 and IL-1ra were elevated by 10–20 times over controls (**Table S2**)  Serum cytokine kinetics in DF and DHF patients compared with healthy individuals. (DOCX)  Click here for additional data file
Genes (13): CXCL10, IL1RN, IL13, IL7, IL5, IL4, CCL2, IL6, IL17A, CCL5, VEGFA, IL10, IL9
